Source: Rummagene, which extracts columns of genes from supplementary tables. Genes are given as human symbols even where the study used another organism, and not in the table's order.

Genes (5): APC CCND2 CDKN2A GSTP1 MGMT
Column: v1.xml-Table_2-Gene

Paper: PMC2878974
